Paper: PMC6604025
Gene lists read by software from the paper's tables and supplementary files (Rummagene). Names were converted to human gene symbols, whatever the organism studied; row order is not kept.

Column: ijerph-16-02035.nxml--Scenario_1
Caption: the initial decision matrix. These scenarios and their EcCs and EnCs are listed in **Table 7**  Acceptable scenarios for initial decision natrixS19S22S21S1S24S4S25S91S20S3S23
Genes (12): RPS26, RPS28, RPS20, RPS27, RPS21, HTR1E, RPS24, RPS23, RPS29, RPS19, FAU, RPS25

Column: ijerph-16-02035.nxml--Scenario
Caption: the initial decision matrix. These scenarios and their EcCs and EnCs are listed in **Table 7**  Acceptable scenarios for initial decision natrixS19S22S21S1S24S4S25S91S20S3S23
Genes (7): RPS20, RPS19, RPS21, PSMD1, RPS23, RPS24, RPS25
